Source: Rummagene, which extracts columns of genes from supplementary tables. Genes are given as human symbols even where the study used another organism, and not in the table's order.

Genes (14): AGL, BET1, CALCR, CBLB, CDK6, CYP51A1, EXTL2, FZD1, IFT57, NCK1, PCCB, PPP2R3A, RASGRF1, VCAM1
Column: pone.0129967.s004.xlsx-Table_S4-Unnamed_1
Caption: with DPR or SCS and the respective biological pathways are listed in S3 and **S4**  Genes in the regions encompassing associations between ROH and SCS.The function of gene is annotated using Enrichr. Genes annotated by KEGG database (www.kegg.org) are summarized in Excel file.(XLSX)  Click here for additional data file

Genes (10): ACO1, AGL, CDC14A, DBT, ESCO2, EXTL2, FGF9, IRS2, TNFRSF19, VCAM1
Column: pone.0129967.s003.xlsx-Table_S3-Unnamed_1
Caption: significantly associated with DPR or SCS and the respective biological pathways are listed in **S3**  Genes in the regions encompassing associations between ROH and DPR.The function of gene is annotated using Enrichr. Genes annotated by KEGG database (www.kegg.org) are summarized in Excel file.(XLSX)  Click here for additional data file

Paper: PMC4496098
